Paper: PMC5754833
Source: Rummagene, which extracts columns of genes from supplementary tables. Genes are given as human symbols even where the study used another organism, and not in the table's order.

Column: ol-14-06-7153.nxml--mRNA
Caption: A total of 24 overlapping genes were identified between the targets genes and DEGs (**Table IV**)  Significant regulation of mRNAs in the specific miRNA-mRNA interacting regulatory networkTNFRSF11BBZRAP1TGFBR2SALL1LRRN3TRAM2RGS16STARD13THBDGJA1PKIACDC27NR2F2CHD9CXCL12NAB2SLC25A5PEG10SLIT2BASP1TGIF1ALDH1A3ZNF148CDH2
Genes (9): ITM2A, SCG5, CA4, MTHFD2, EPB41L3, PAX1, ENTREP1, FABP4, CDH2

Column: ol-14-06-7153.nxml--Gene
Genes (24): TGIF1, GJA1, ZNF148, PEG10, TRAM2, NR2F2, CXCL12, SLIT2, PKIA, CDC27, ALDH1A3, TNFRSF11B, CHD9, TGFBR2, TSPOAP1, LRRN3, CDH2, SLC25A5, SALL1, NAB2, RGS16, STARD13, BASP1, THBD
